Paper: PMC11284127
Source: Rummagene, which extracts columns of genes from supplementary tables. Genes are given as human symbols even where the study used another organism, and not in the table's order.

Column: Table7.XLS-热图-map04672
Genes (18): AICDA, BTK, CCL28, CD19, CD28, CD40, CD40LG, CD79A, CD79B, CXCR4, FOS, HLA-DOB, ICOS, ITGA4, PIGR, RASGRP3, TNFRSF13B, TNFRSF13C
